Paper: PMC4221042
Gene lists read by software from the paper's tables and supplementary files (Rummagene). Names were converted to human gene symbols, whatever the organism studied; row order is not kept.

Column: pone.0111539.s003.docx-0-Table_S3_Inflammasome-related_differential_gene_expression_in_non-phagocytes_at_24_h_infection_by_Trypanosoma_cruzi
Caption: as well as in non-phagoCytic, human vascular smooth muscle, fibroblast, and microvascular endothelial cells (**Table S3**)  Inflammasome-related differential gene expression in non-phagoCytes at 24 h infection by Trypanosoma cruzi . (DOCX)  Click here for additional data file
Genes (42): MAPK1, IRAK1, IL12A, CCL7, CASP4, IRF1, AIM2, TAB1, IL33, CARD6, CASP5, CCL5, BCL2L1, CTSB, IL6, CARD18, FADD, CD40LG, HSP90AA1, BIRC2, CIITA, BIRC3, IFNG, HSP90B1, MAP3K7, CASP1, IKBKB, IL12B, TAB2, CXCL2, IFNB1, IKBKG, CCL2, CHUK, CASP8, IL1B, CXCL1, BCL2, IL18, CFLAR, HSP90AB1, IRF2

Column: pone.0111539.s003.docx-0-Table_S3_Inflammasome-related_differential_gene_expression_in_non-phagocytes_at_24_h_infection_by_Trypanosoma_cruzi_4
Genes (41): NLRP1, NLRP12, NLRP6, TRAF6, NLRX1, NFKBIA, SUGT1, TNFSF4, NOD2, PANX1, NLRP5, MAPK12, PYDC1, MAPK13, TNF, MYD88, PEA15, MAPK11, TNFSF11, NLRP3, NFKB1, RIPK2, NLRP4, NLRC5, TXNIP, MAPK3, MAPK8, NLRC4, NFKBIB, TIRAP, XIAP, PTGS2, RELA, MEFV, NAIP, P2RX7, TNFSF14, MAPK9, PSTPIP1, PYCARD, NLRP9
